Paper: PMC11937522
Gene lists read by software from the paper's tables and supplementary files (Rummagene). Names were converted to human gene symbols, whatever the organism studied; row order is not kept.

Column: 41598_2025_Article_95154.nxml-Table_1-Name
Genes (804): AATF, ABCA1, ABCB11, ABCB4, ABCC3, ABCG1, ABHD5, ACACA, ACACB, ACADM, ACAT1, ACE, ACER3, ACO1, ACOX1, ACSL1, ACSL4, ACTA2, ACTB, ACTC1, ACVR2B, ADAMTS13, ADAMTS5, ADAMTSL2, ADD1, ADH1A, ADH1B, ADH1C, ADH4, ADIPOQ, ADIPOR1, ADIPOR2, ADRB2, AFP, AGER, AGT, AGTR1, AHCY, AHR, AHSG, AIFM1, AKR1A1, AKR1B1, AKR1B10, AKT1, ALB, ALDH1A1, ALDH1B1, ALDH2, ALDH4A1, ANGPT2, ANGPTL3, ANGPTL8, ANXA1, ANXA2, ANXA6, AOC3, AOX1, APC, APOA1, APOA2, APOA4, APOA5, APOB, APOC2, APOC3, APOE, APP, AR, ARC, AREG, ARID1A, ARNT, ARRB1, ARRDC3, ASS1, ATF2, ATF3, ATF4, ATF6, ATG3, ATG7, ATM, ATP5F1B, ATP5F1E, ATP7B, ATP8B1, AVP, AXIN1, B3GAT1, BAX, BBC3, BCAT1, BCAT2, BCL2, BCL2A1, BGLAP, BID, BIRC2, BIRC3, BIRC5, BMP4, BMP6, BRD4, C3, CASP3, CASP6, CASP7, CASP8, CASP9, CAT, CAV1, CCK, CCL19, CCL2, CCL21, CCL3, CCL4, CCL4L1, CCL5, CCN2, CCNA2, CCND1, CCR1, CCR2, CCR5, CCRL2, CD14, CD163, CD28, CD34, CD36, CD38, CD40, CD40LG, CD44, CD82, CDH2, CDK1, CDK4, CDKN1A, CDKN2A, CDKN3, CEACAM1, CEACAM5, CEBPA, CEBPB, CES1, CES2, CETP, CFLAR, CFTR, CHST2, CHUK, CIDEA, CIDEB, CIDEC, CLOCK, CLU, CMKLR1, CNR1, CNR2, COL1A1, COL3A1, COX6B1, CP, CPA1, CPB2, CPN1, CPS1, CPT1A, CPT2, CRABP2, CREB1, CRELD2, CRP, CSF1, CSF2, CSNK2B, CTBP2, CTCFL, CTLA4, CTNNB1, CTRC, CTSB, CTSD, CXCL10, CXCL16, CXCL5, CXCL8, CXCL9, CXCR2, CXCR3, CXCR4, CXCR5, CXCR6, CYBA, CYBB, CYCS, CYLD, CYP17A1, CYP19A1, CYP1A1, CYP1A2, CYP26B1, CYP2A6, CYP2B6, CYP2C19, CYP2C8, CYP2C9, CYP2D6, CYP2E1, CYP2J2, CYP3A4, CYP7A1, DCTN4, DDC, DDIT3, DECR1, DGAT1, DGAT2, DGCR8, DICER1, DKK1, DMGDH, DNMT1, DNMT3A, DNMT3B, DPP4, DRD2, DROSHA, DYNLL1, DYSF, E2F1, E2F2, ECH1, ECHS1, EDA, EEF1A1, EGF, EGFR, EGR1, EHMT1, EIF2AK1, EIF2AK2, EIF2S1, EIF6, ELANE, ELAVL1, ELK1, ELN, ELOVL6, ENO1, ENPP1, EP300, EPAS1, EPHX1, ERN1, ESR1, ESR2, EZH2, F2, FABP1, FABP2, FABP4, FAS, FASLG, FASN, FAT1, FBL, FBXW5, FBXW7, FDFT1, FFAR1, FFAR4, FGF19, FGF21, FGFR4, FGR, FN1, FOS, FOXA3, FOXO1, FOXO3, FOXP3, FPR2, FST, FTH1, FTL, G6PC1, GADD45A, GATAD2A, GCG, GCGR, GCKR, GCLC, GDF11, GDF15, GDF2, GFER, GGT1, GH1, GHR, GHRL, GIP, GLP1R, GLS, GLUD1, GNAI2, GNMT, GOLM1, GOT1, GPBAR1, GPI, GPIHBP1, GPLD1, GPNMB, GPR119, GPR55, GPS2, GPT, GPX1, GRB2, GREM1, GRK2, GRN, GSDMD, GSK3A, GSK3B, GSR, GSTA4, GSTM1, GSTM2, GSTP1, GTF2H1, H4C6, H6PD, HAMP, HAVCR2, HBA1, HBB, HCFC1, HDAC1, HDAC3, HDAC8, HFE, HGF, HIF1A, HJV, HMGB1, HMGCR, HMMR, HMOX1, HNF1A, HNF4A, HNRNPK, HNRNPU, HP, HS3ST1, HSD11B1, HSPA12A, HSPA1A, HSPA4, HSPA5, HSPA6, HSPB1, HTR2A, IBTK, ICAM1, IDH1, IDH2, IFIH1, IFNA1, IFNA13, IFNA2, IFNAR1, IFNB1, IFNG, IGF1, IGF1R, IGF2R, IGFBP2, IHH, IKBKB, IKBKG, IL10, IL11, IL13, IL13RA2, IL17A, IL18, IL19, IL1A, IL1B, IL1R1, IL1RN, IL20RA, IL22, IL27, IL3, IL33, IL4, IL6, IL6R, IL6ST, INHBA, INS, INSIG1, INSIG2, INSR, INTU, IRAK1, IRF1, IRF7, IRS1, IRS2, ITGA8, ITGAX, ITPR1, ITPR2, JAK2, JUN, KEAP1, KHDRBS1, KLB, KLF4, KLF6, KRT18, KRT19, KRT8, LAMA1, LAMB2, LATS2, LBP, LCAT, LCN2, LDLR, LEP, LEPR, LGALS3, LGALS3BP, LIF, LIN28B, LIPA, LIPC, LIPE, LMF1, LMNA, LMNB1, LMNB2, LOX, LOXL1, LOXL2, LPA, LPCAT3, LPIN1, LPL, LRP6, LRPAP1, LRPPRC, LTBP3, LUM, MAOA, MAP1LC3B, MAP3K11, MAP3K5, MAP3K7, MAPK14, MAPK3, MAPK8, MAPK9, MAT1A, MBOAT7, MC4R, MDK, MDM2, MEIS1, MERTK, MET, MGAM, MIF, MLKL, MLXIPL, MLYCD, MMP1, MMP10, MMP11, MMP13, MMP2, MMP7, MMP9, MOCOS, MPO, MRTFA, MST1, MT-CYB, MT-ND6, MTHFR, MTOR, MTTP, MUC1, MYC, MYD88, MYOM2, NAMPT, NCAN, NCOA1, NCOA2, NCOA3, NDUFA13, NDUFB3, NFE2L1, NFE2L2, NFKB1, NLRC3, NLRP3, NNMT, NOS2, NOS3, NOTCH1, NOX1, NOX4, NPPB, NPY, NQO1, NR0B2, NR1H2, NR1H3, NR1H4, NR1I2, NR1I3, NR5A2, NRF1, NRG4, NRP1, NTS, NUP62, OLR1, ORM1, OSM, OSMR, P2RX7, PANX1, PARP1, PCK2, PCNA, PCOLCE, PCSK9, PDE4A, PDGFA, PDGFC, PDGFRB, PEMT, PER2, PF4, PHB1, PHGDH, PIK3CA, PIK3CB, PIK3CD, PIK3CG, PIN1, PINK1, PKLR, PKM, PLA2G4A, PLAU, PLAUR, PLG, PLIN1, PLIN2, PLIN5, PLPP3, PLTP, PNPLA2, PNPLA3, POLR2D, PON1, POSTN, PPARA, PPARD, PPARG, PPARGC1A, PPARGC1B, PPIG, PPP1R15A, PPP2CA, PRDX1, PRDX5, PRKAA1, PRKAA2, PRKAB1, PRKACA, PRKAG1, PRKCA, PRKCD, PRKCE, PRKCQ, PRKDC, PRMT7, PRPF8, PRSS1, PSMD1, PSMD2, PSME2, PSPH, PTEN, PTGS2, PTPN1, PTPN11, PTPRA, PYCARD, RAB5A, RAF1, RAG2, RARRES2, RASSF1, RB1CC1, RBP4, RDH5, RDX, RELA, RETN, RIPK1, RIPK3, ROCK1, RORA, RPS27A, RPS6KB1, RPTOR, RSPO3, RUNX1, RUNX3, RUVBL1, RXRA, RXRG, S100A9, SAA1, SALL4, SAMM50, SART1, SCAP, SCARB1, SCD, SDC1, SDF2L1, SELE, SERPINA1, SERPINA12, SERPINB2, SERPINE1, SESN2, SESN3, SF3B1, SFRP4, SFRP5, SH2B1, SH3BP5, SHBG, SHC1, SHH, SHMT1, SI, SIRT1, SIRT3, SIRT6, SLAMF1, SLC10A1, SLC11A2, SLC27A2, SLC2A1, SLC2A4, SLC40A1, SLC51A, SLC5A2, SLC6A3, SLC6A4, SLCO1A2, SLPI, SMAD3, SMAD4, SMAD7, SMARCA4, SMPD1, SMURF1, SNAI2, SOCS3, SOCS7, SOD1, SOD2, SOST, SP1, SPARC, SPHK1, SPINK1, SPP1, SQSTM1, SREBF1, SREBF2, SRSF3, SRSF6, ST3GAL4, STAM, STAR, STAT1, STAT3, STING1, STK11, STK24, STK25, STUB1, SUFU, SULT2A1, SYK, TALDO1, TBP, TCF4, TCF7L2, TERT, TF, TFAP2A, TFF3, TFR2, TFRC, TGFB1, TGFBR1, TGFBR2, TGM2, THBS1, THRB, TICAM1, TIMP1, TIMP2, TIRAP, TLL1, TLR2, TLR3, TLR4, TLR5, TLR6, TLR9, TM6SF2, TMBIM6, TMED2, TMSB4X, TNC, TNF, TNFAIP3, TNFRSF10B, TNFRSF12A, TNFRSF1A, TNFRSF1B, TNFRSF4, TNFRSF6B, TNFSF10, TNFSF13B, TNIP3, TOMM20, TP53, TP53BP1, TP53BP2, TRAF6, TREM1, TREM2, TRIB3, TRIM21, TRIM33, TRPC4AP, TTR, TUBA8, TUT4, TXN, TXNIP, UBE2D1, UBE2D2, UBQLN4, UBXN1, UCP1, UFM1, UFSP2, ULK1, UQCRB, USF1, USF2, USP18, USP7, VCAM1, VCP, VDR, VEGFA, VIM, VLDLR, VSIG4, VTN, WDR1, WNT3A, WNT5A, WTAP, WWTR1, XBP1, XDH, YAP1, YWHAZ, ZNF638

Column: 41598_2025_Article_95154.nxml-Table_2-Name
Genes (112): ABCC2, ACADM, ADH1C, ADORA2A, AKR1B1, AKT1, ALB, ALDH2, APOA2, APP, AR, BCAT2, CASP3, CASP7, CAT, CCND1, CCR1, CDK1, CDK4, CDKN1A, CES1, CRABP2, CTSB, CYP17A1, CYP19A1, CYP2C8, CYP2C9, CYP3A4, DPP4, EGFR, ELANE, ESR1, ESR2, F2, FASN, FGFR4, FGR, GRB2, GSK3B, GSR, GSTA1, GSTM1, GSTM2, GSTP1, HDAC8, HIF1A, HMGCR, HMOX1, HSD11B1, HTR2A, ICAM1, IGF1, IGF1R, IL6ST, INSR, JAK2, LCN2, MAOA, MAPK14, MAPK3, MAPK8, MAPK9, MDM2, MERTK, MET, MMP13, MMP2, MMP9, MTOR, NOS3, NPC1L1, NQO1, NR1H2, NR1H3, NR1H4, NR1I2, NR1I3, PARP1, PDGFRB, PIK3CG, PLA2G4A, PPARA, PPARD, PPARG, PRKACA, PRKCQ, PTGS2, PTPN1, PTPN11, RAB5A, RBP4, RELA, RORA, RXRA, S100A9, SERPINA1, SHBG, SHH, SOD1, SOD2, STAT1, STAT3, SULT2A1, SYK, TGFBR1, THRB, TNFRSF10B, TP53, TTR, VDR, VEGFA, YARS1

Column: 41598_2025_Article_95154.nxml-Table_7-Targets
Genes (9): AKT1, ALB, CASP3, EGFR, IGF1, MAPK3, STAT3, TP53, VEGFA
